Paper: PMC11088068
Source: Rummagene, which extracts columns of genes from supplementary tables. Genes are given as human symbols even where the study used another organism, and not in the table's order.

Column: 12920_2024_1898_MOESM3_ESM.xls-Annotation-MyList
Genes (390): ABCG5 ABRA ACKR3 ACSL3 ACTRT2 ACVR2A ADAD2 ADAM11 ADAMDEC1 ADAMTS2 ADAMTS6 ADGRD1 ALDH1B1 ALG3 ANKDD1A ANKRD42 AOAH AP4S1 APBA2 APCS AQP4 ARHGAP19 ARHGAP8 ARHGEF11 ARPP19 ARPP21 ASCC3 ASTN1 ASZ1 ATP1A4 ATP2B1 AURKB B4GALNT1 BNC1 BPIFB6 BRF1 BST2 BTBD2 BTN3A3 BTRC C16orf78 C1QTNF9 C1orf35 C3orf52 C9orf85 CACNG6 CADM3 CALCR CALD1 CAMK2N1 CAPN12 CAPS CASD1 CATSPER3 CCDC27 CD101 CD1E CD74 CD93 CDC123 CDH4 CENPK CHGA CHMP2B CHRAC1 CHRM1 CHRM2 CIMAP1C CLDN10 CLDN8 CLEC1A CLGN CLTA CNTN6 COG3 COL11A1 COL1A2 COL5A1 COX16 CPA5 CRCT1 CREBZF CRISP2 CRY2 CSMD1 CSNK1A1L CST11 CTSC CTSL CTTNBP2NL CWH43 CYFIP2 CYP7B1 CYRIB DCAF4L2 DCHS1 DCLK1 DEFB119 DEFB129 DENND2C DMKN DMRT2 DNAAF19 DNAH17 DNAI2 DNAJC5B DPEP3 DPPA2 DPYS DSTN EFNB2 EFS EGR1 ELF1 ELF5 ELOC EMILIN3 ENC1 EPHA3 EPS8 ESPL1 ESR1 ETFBKMT ETV7 EXOC3L2 EXOSC7 F10 F2RL1 FCN1 FCN2 FCRL3 FERD3L FFAR2 FGF14 FHIT FHL3 FLVCR2 FOLR2 FOSL2 FRMD4A FXR2 GABRG1 GALNT1 GBP4 GBP6 GCM2 GJD4 GLIPR1L2 GMNN GOLGB1 GPNMB GPR141 GPR176 GPR45 GPR78 GRHPR GRK1 GSG1L GTSF1 H4C6 HCAR1 HHIP HIF1A HLA-DRA HMG20A HOXA13 HOXB1 HYCC2 ICA1L IDH1 IFI44L IL15 IL17B IL5RA ILDR1 INSL6 INTS12 IPO5 IPO9 IQSEC1 ITGA5 ITGA9 ITGAE IVL JPH4 KCNIP1 KCNIP4 KCTD8 KIAA1191 KIF22 KIZ KLHDC7B KLK10 KPNA6 KRT34 KRT38 KRTAP21-2 L3HYPDH LEO1 LHCGR LILRA4 LILRB4 LIX1L LLGL1 LONRF1 LRPAP1 LYZL6 MAG MC3R MEF2C MEPCE MFSD8 MICU3 MINDY1 MMP21 MPDZ MRI1 MSI1 MSMO1 MT2A MTMR11 MUC7 MYL11 MYL6B MYO16 MZF1 NABP2 NCR1 NEUROD6 NF2 NGFR NLRP8 NPBWR2 NPR3 NR1H4 NRXN1 NTSR2 OBSCN OCIAD1 OLFM1 OPRL1 OR2L13 OR8B8 ORC2 OTUB1 OXTR PAEP PAGR1 PANX3 PCDH15 PCDH20 PDE3B PDILT PDSS2 PDYN PEX2 PGK2 PGM2L1 PGR PIGR PIK3R5 PKNOX1 PMPCB POLE3 POLR2E POPDC2 POU4F3 PPFIBP1 PPP1R1B PRKCB PRNP PROSER2 PRPH2 PRRC2A PSKH2 PSMB8 PTPN21 PTPRF RAB20 RAB4A RABGEF1 RANGAP1 RASSF1 RBP5 RCVRN REG1B REG3A REPS1 RFX1 RGS4 RIPOR2 RIT2 RPL17 RPL28 RPL5 RPS11 RPS16 RRP15 RTN1 SACM1L SBSN SDR16C5 SERTAD4 SERTM1 SFT2D3 SGCG SH3GL3 SHMT2 SIAH2 SIRPD SLC13A4 SLC1A6 SLC22A6 SLC24A2 SLC38A4 SLC7A10 SMIM12 SNTG1 SNX15 SOCS1 SOHLH2 SORBS2 SPATA2 SPG21 SRP54 SRRM2 STIP1 STK32B STOM STON2 STUB1 SULT4A1 SYT6 SYVN1 TAF2 TAF5 TBXAS1 TCL1A TDP1 TFAP2D TH THAP12 THUMPD3 TJP1 TM6SF1 TMEM147 TMPRSS11B TNFRSF19 TNNC1 TNNC2 TNNI2 TRHR TRIM24 TRIM40 TRIM9 TRIML1 TSHR TYRP1 UBR1 UBR3 UNC45A UNC45B UPK2 UPK3B USH2A USP15 VAMP3 VASP VCAN VEGFB VGLL2 VNN2 VPS18 WDR18 WDR5 WWP1 WWP2 YPEL1 YTHDC2 ZNF141 ZNF143 ZNF19 ZNF280A ZNF410 ZNF496 ZNF79 ZNRF2 ZP4 ZWINT ZYX

Column: 12920_2024_1898_MOESM3_ESM.xls-Annotation-Gene_Symbol
Genes (391): ABCG5 ABRA ACKR3 ACSL3 ACTRT2 ACVR2A ADAD2 ADAM11 ADAMDEC1 ADAMTS2 ADAMTS6 ADGRD1 ALDH1B1 ALG3 ANKDD1A ANKRD42 AOAH AP4S1 APBA2 APCS AQP4 ARHGAP19 ARHGAP8 ARHGEF11 ARPP19 ARPP21 ASCC3 ASTN1 ASZ1 ATP1A4 ATP2B1 AURKB B4GALNT1 BNC1 BPIFB6 BRF1 BST2 BTBD2 BTN3A3 BTRC C16orf78 C1QTNF9 C1orf35 C3orf52 C9orf85 CACNG6 CADM3 CALCR CALD1 CAMK2N1 CAPN12 CAPS CASD1 CATSPER3 CCDC27 CD101 CD1E CD74 CD93 CDC123 CDH4 CENPK CHGA CHMP2B CHRAC1 CHRM1 CHRM2 CIMAP1C CLDN10 CLDN8 CLEC1A CLGN CLTA CNTN6 COG3 COL11A1 COL1A2 COL5A1 COX16 CPA5 CRCT1 CREBZF CRISP2 CRY2 CSMD1 CSNK1A1L CST11 CTSC CTSL CTTNBP2NL CWH43 CYFIP2 CYP7B1 CYRIB DCAF4L2 DCHS1 DCLK1 DEFB119 DEFB129 DENND2C DMKN DMRT2 DNAAF19 DNAH17 DNAI2 DNAJC5B DPEP3 DPPA2 DPYS DSTN EFNB2 EFS EGR1 ELF1 ELF5 ELOC EMILIN3 ENC1 EPHA3 EPS8 ESPL1 ESR1 ETFBKMT ETV7 EXOC3L2 EXOSC7 F10 F2RL1 FCN1 FCN2 FCRL3 FERD3L FFAR2 FGF14 FHIT FHL3 FLVCR2 FMC1 FOLR2 FOSL2 FRMD4A FXR2 GABRG1 GALNT1 GBP4 GBP6 GCM2 GJD4 GLIPR1L2 GMNN GOLGB1 GPNMB GPR141 GPR176 GPR45 GPR78 GRHPR GRK1 GSG1L GTSF1 H4C6 HCAR1 HHIP HIF1A HLA-DRA HMG20A HOXA13 HOXB1 HYCC2 ICA1L IDH1 IFI44L IL15 IL17B IL5RA ILDR1 INSL6 INTS12 IPO5 IPO9 IQSEC1 ITGA5 ITGA9 ITGAE IVL JPH4 KCNIP1 KCNIP4 KCTD8 KIAA1191 KIF22 KIZ KLHDC7B KLK10 KPNA6 KRT34 KRT38 KRTAP21-2 L3HYPDH LEO1 LHCGR LILRA4 LILRB4 LIX1L LLGL1 LONRF1 LRPAP1 LYZL6 MAG MC3R MEF2C MEPCE MFSD8 MICU3 MINDY1 MMP21 MPDZ MRI1 MSI1 MSMO1 MT2A MTMR11 MUC7 MYL11 MYL6B MYO16 MZF1 NABP2 NCR1 NEUROD6 NF2 NGFR NLRP8 NPBWR2 NPR3 NR1H4 NRXN1 NTSR2 OBSCN OCIAD1 OLFM1 OPRL1 OR2L13 OR8B8 ORC2 OTUB1 OXTR PAEP PAGR1 PANX3 PCDH15 PCDH20 PDE3B PDILT PDSS2 PDYN PEX2 PGK2 PGM2L1 PGR PIGR PIK3R5 PKNOX1 PMPCB POLE3 POLR2E POPDC2 POU4F3 PPFIBP1 PPP1R1B PRKCB PRNP PROSER2 PRPH2 PRRC2A PSKH2 PSMB8 PTPN21 PTPRF RAB20 RAB4A RABGEF1 RANGAP1 RASSF1 RBP5 RCVRN REG1B REG3A REPS1 RFX1 RGS4 RIPOR2 RIT2 RPL17 RPL28 RPL5 RPS11 RPS16 RRP15 RTN1 SACM1L SBSN SDR16C5 SERTAD4 SERTM1 SFT2D3 SGCG SH3GL3 SHMT2 SIAH2 SIRPD SLC13A4 SLC1A6 SLC22A6 SLC24A2 SLC38A4 SLC7A10 SMIM12 SNTG1 SNX15 SOCS1 SOHLH2 SORBS2 SPATA2 SPG21 SRP54 SRRM2 STIP1 STK32B STOM STON2 STUB1 SULT4A1 SYT6 SYVN1 TAF2 TAF5 TBXAS1 TCL1A TDP1 TFAP2D TH THAP12 THUMPD3 TJP1 TM6SF1 TMEM147 TMPRSS11B TNFRSF19 TNNC1 TNNC2 TNNI2 TRHR TRIM24 TRIM40 TRIM9 TRIML1 TSHR TYRP1 UBR1 UBR3 UNC45A UNC45B UPK2 UPK3B USH2A USP15 VAMP3 VASP VCAN VEGFB VGLL2 VNN2 VPS18 WDR18 WDR5 WWP1 WWP2 YPEL1 YTHDC2 ZNF141 ZNF143 ZNF19 ZNF280A ZNF410 ZNF496 ZNF79 ZNRF2 ZP4 ZWINT ZYX
